Paper: PMC12718807
Gene lists read by software from the paper's tables and supplementary files (Rummagene). Names were converted to human gene symbols, whatever the organism studied; row order is not kept.

Column: ca9-86-1083.nxml-Table_1-Gene
Genes (11): SOD1 SOX9 SOD3 RUNX2 DCN ALB SOD2 TCEAL1 LPL TAT MMP3
